Paper: PMC6224338
Gene lists read by software from the paper's tables and supplementary files (Rummagene). Names were converted to human gene symbols, whatever the organism studied; row order is not kept.

Column: Table_1.DOCX-0-Gene
Caption: SNPs along with their effect sizes, and descriptive statistics are shown in Supplementary Table **S1**  Click here for additional data file
Genes (87): ADCY3, AGBL4, ASB4, ATP2A1, BCDIN3D, BDNF, CADM1, CADM2, CALCR, CBLN1, CCDC171, CLIP1, CREB1, DMXL2, EHBP1, ELAVL4, EPB41L4A, ERBB4, ETS2, ETV5, FHIT, FIGN, FOXO3, FPGT, FTO, FUBP1, GALNT10, GBE1, GNAT2, GNPDA2, GPRC5B, GRID1, GRP, HHIP, HIF1AN, HIP1, HNF4G, HSD17B1, IFNGR1, INO80E, KAT8, KCNK3, KCTD15, LINGO2, LMX1B, LRP1B, MAP2K5, MC4R, MTCH2, MTIF3, NAV1, NEGR1, NLRC3, NRXN3, NT5C2, OLFM4, PGPEP1, POC5, PRKD1, PRKN, PTBP2, QPCTL, RABEP1, RALYL, RARB, RASA2, RMC1, RPTOR, SBK1, SCARB2, SEC16B, SLC39A8, SMG6, STXBP6, TAL1, TCF7L2, TFAP2B, TLR4, TMEM18, TOMM40, TRIM66, TSBP1, UBE2E3, USP37, ZBTB10, ZC3H4, ZFP64
